Gene lists read by software from the paper's tables and supplementary files (Rummagene). Names were converted to human gene symbols, whatever the organism studied; row order is not kept.

Genes (6): CD4, CD6, SLC25A5, CD1A, CD2, C7
Column: BMRI2015-636319.nxml--ASIA
Caption: [9] (AIS) = A, B, C or D) volunteered to participate in this study (**Table 1**)  Description of participantsSlope/10T7T10T6T12T9T4C7T3T11

Paper: PMC4352451
